Paper: PMC5838965
Source: Rummagene, which extracts columns of genes from supplementary tables. Genes are given as human symbols even where the study used another organism, and not in the table's order.

Column: 12890_2018_Article_603.nxml--Feature
Caption: in four of the six COPD classifier genes selected by SLDA; CAT: rs1049982, CEBPG: rs**3**  SLDA COPD classifier gene differential allelic expression (DAE) in bronchial epithelial cell (BEC) or in GTEx lung tissue databaseeQTLKEAP1CEBPGCATTP73
Genes (5): GPX1, CEBPG, KEAP1, XPA, GIT2

Column: 12890_2018_603_MOESM1_ESM.xlsx-Table_S3-Unnamed_1
Caption: control subjects who were enrolled in the Lung Cancer Risk Test (LCRT) study (NCT 0**1**)  Tables S1, S2, S3, S4, S5 and S6. Table S1. This table provides: a) Gene-specific assay information including SNP sites, primer and internal standard sequences, b) Subject-specific demographic information, and c) assay- and subject-specific transcript abundance values (target gene molecules/106 ACTB molecules). Table S2. Population used for allele specific expression analysis: Summary demographic characteristics of the study population of allele specific expression (subject total n = 180). Table S3. Transcription factor-target inter-gene correlation in Control, COPD, or All subjects (p-value < 0.05). Table S4. Analysis of covariance (ANCOVA). Gene expression values (Independent Variables) significantly correlated (positively or negatively) with COPD subjects (Dependent Variable) after control for expression values of other genes (Covariates). Table S5. ERCC5 SNPs linked to rs17655 and rs873601 (D > 0.95) and with p < 0.05 in LHS and COPDgene NHW CB cohorts. COPD GWAS p-values, population-specific genotype frequencies, and epigenetic annotation information from Haploreg/Encode. Table S6. Haplotype structure between COPDgene NHW1 associated SNP rs4150275, putative functional cis-rSNP rs873601, and DAE2 SNP rs17655. (XLSX 109 kb)
Genes (7): CAT, ERCC5, TP73, CEBPD, KEAP1, XPA, GPX1

Column: 12890_2018_603_MOESM1_ESM.xlsx-Table_S4-Unnamed_1
Genes (16): GSTM4, GSTP1, XRCC1, ERCC5, GSTT1, ERCC1, CCND2, CAT, MUC5B, TP63, CDKN1A, TFE3, GIT2, TP73, GPX1, TP53
